Paper: PMC10184426
Gene lists read by software from the paper's tables and supplementary files (Rummagene). Names were converted to human gene symbols, whatever the organism studied; row order is not kept.

Column: 11658_2023_456_MOESM3_ESM.xlsx-Table_S1-Unnamed_1
Caption: (Takara, RR047A, China). The specifific primers were designed using software Primer 5 (Additional file **3**)  Additional file 3: Table S1. qRT-PCR primers. Table S2. CRISPR/gRNAs for GAL-1 GENE. Table S3. Summary of transcriptome sequencing data. Table S4. Alignment rates of effective RNA-seq sequences on the reference genome
Genes (6): BMP2 COL18A1 GAPDH HERC6 IGF1 PDGFA
